Paper: PMC6668037
Source: Rummagene, which extracts columns of genes from supplementary tables. Genes are given as human symbols even where the study used another organism, and not in the table's order.

Column: NIHMS1530019-supplement-4.xlsx-SLNCR_DEGS-test_id; NIHMS1530019-supplement-4.xlsx-SLNCR_DEGS-gene_id; NIHMS1530019-supplement-2.xlsx-sig_DEGs-test_id; NIHMS1530019-supplement-2.xlsx-sig_DEGs-gene_id
Caption: A375 cells, we performed EGR1 ChIP-seq. EGR1 binds a total of 8,373 active regions (**Table S3**)
Genes (216): ACVR2B ADAM11 AKAP12 ALCAM AMOTL2 ANKRD52 ANXA1 APOE ARHGAP19 ARNT ASF1B ASNS ATP6V1A B2M BIRC3 BIRC7 C18orf54 C1QTNF4 CASP1 CCDC71L CCDC85B CCL2 CCN3 CCNC CCND1 CD2AP CD36 CDC42EP1 CDCA5 CDK19 CDKN1A CEBPD CEMIP2 CENPQ CENPU CERKL CHRNA6 CIT CKMT1B CLDN15 COL15A1 CRABP2 CRYL1 CSF1 CT55 CTNNA2 CXCL1 CXCL2 CXCL3 CXCL5 DAP DBN1 DCHS1 DESI2 DIAPH3 DLX1 DPYSL3 DRAM1 DUSP2 DYRK3 EGF ELF4 ELOVL5 EPHA2 EPHA3 EXO1 FABP3 FAM107B FAM161A FAM20B FERMT2 FGFR4 FGFRL1 FN1 FSCN1 FSTL1 FSTL5 GADD45A GALNT6 GDF15 GNPNAT1 GPR158 GYG2 GZMM HAS2 HLF HMGCL HMMR IGFBP3 IGFBP5 IL24 IL6 ISG20 ITGA3 ITGA4 ITGA5 ITGB1 ITLN2 JDP2 JUN KCNAB2 KCNN4 KIF14 KIF15 KIF6 KLHDC8B KRT18 KRT86 LGR4 LIMS2 LRP12 LRRC20 LRRC4B MAP4K3 MCAM MDK MEGF9 MELK METRNL MICAL2 MICB MOCS2 MOSPD2 MPZL3 MRGPRX4 MT2A MTARC1 MYB MYOF NAA50 NACAD NEDD1 NFATC1 NFKBIA NGFR NIBAN1 NMRK1 NPDC1 NPTXR NT5E NTS NXN OPTN PABPC4 PAFAH2 PAPSS2 PAQR8 PEG10 PHLDA3 PIGA PKP3 PLA1A PLEK PLEKHA2 PLPP2 PLPP4 PMM1 PNLIPRP3 PPARG PPP2R2B PRELP PROS1 PRR5 PSAT1 PSG9 PTCHD4 PTK7 PTPRF RAB31 RAB33A RARG RBPMS2 RCN1 RGS2 RUNX1 SACK1H SCARF2 SCML4 SEPTIN4 SESN1 SFRP1 SH3PXD2B SHC2 SHF SIVA1 SLAMF7 SLC30A1 SLC36A1 SMIM15 SPP1 SSU72 STAT3 STC1 STING1 TAPBP TBC1D5 TENT5A TGDS TGOLN2 THBD THNSL1 TMC4 TMEM255A TMEM45A TMEM59 TNFRSF12A TNFRSF21 TOR1B UBE3D VAMP8 VGF VSTM2B WWC2 ZBTB42 ZNF322 ZYX

Column: NIHMS1530019-supplement-4.xlsx-SLNCR_DEGS-gene; NIHMS1530019-supplement-2.xlsx-sig_DEGs-gene; NIHMS1530019-supplement-2.xlsx-SLNCR_v_SLNCR1-gene
Caption: A375 cells, we performed EGR1 ChIP-seq. EGR1 binds a total of 8,373 active regions (**Table S3**)
Genes (215): ACVR2B ADAM11 AKAP12 ALCAM AMOTL2 ANKRD52 ANXA1 APOE ARHGAP19 ARNT ASF1B ASNS ATP6V1A B2M BIRC3 BIRC7 C18orf54 C1QTNF4 CASP1 CCDC71L CCDC85B CCL2 CCNC CCND1 CD2AP CD36 CDC42EP1 CDCA5 CDK19 CDKN1A CEBPD CEMIP2 CENPQ CENPU CERKL CHRNA6 CIT CKMT1B CLDN15 COL15A1 CRABP2 CRYL1 CSF1 CT55 CTNNA2 CXCL1 CXCL2 CXCL3 CXCL5 DAP DBN1 DCHS1 DESI2 DIAPH3 DLX1 DPYSL3 DRAM1 DUSP2 DYRK3 EGF ELF4 ELOVL5 EPHA2 EPHA3 EXO1 FABP3 FAM107B FAM161A FAM20B FERMT2 FGFR4 FGFRL1 FN1 FSCN1 FSTL1 FSTL5 GADD45A GALNT6 GDF15 GNPNAT1 GPR158 GYG2 GZMM HAS2 HLF HMGCL HMMR IGFBP3 IGFBP5 IL24 IL6 ISG20 ITGA3 ITGA4 ITGA5 ITGB1 ITLN2 JDP2 JUN KCNAB2 KCNN4 KIF14 KIF15 KIF6 KLHDC8B KRT18 KRT86 LGR4 LIMS2 LRP12 LRRC20 LRRC4B MAP4K3 MCAM MDK MEGF9 MELK METRNL MICAL2 MICB MOCS2 MOSPD2 MPZL3 MRGPRX4 MT2A MTARC1 MYB MYOF NAA50 NACAD NEDD1 NFATC1 NFKBIA NGFR NIBAN1 NMRK1 NPDC1 NPTXR NT5E NTS NXN OPTN PABPC4 PAFAH2 PAPSS2 PAQR8 PEG10 PHLDA3 PIGA PKP3 PLA1A PLEK PLEKHA2 PLPP2 PLPP4 PMM1 PNLIPRP3 PPARG PPP2R2B PRELP PROS1 PRR5 PSAT1 PSG9 PTCHD4 PTK7 PTPRF RAB31 RAB33A RARG RBPMS2 RCN1 RGS2 RUNX1 SACK1H SCARF2 SCML4 SEPTIN4 SESN1 SFRP1 SH3PXD2B SHC2 SHF SIVA1 SLAMF7 SLC30A1 SLC36A1 SMIM15 SPP1 SSU72 STAT3 STC1 STING1 TAPBP TBC1D5 TENT5A TGDS TGOLN2 THBD THNSL1 TMC4 TMEM255A TMEM45A TMEM59 TNFRSF12A TNFRSF21 TOR1B UBE3D VAMP8 VGF VSTM2B WWC2 ZBTB42 ZNF322 ZYX

Column: NIHMS1530019-supplement-3.xlsx-AR_differential_binding-Gene_Name; NIHMS1530019-supplement-3.xlsx-SLNCR1_DEGs-Gene_Name
Caption: the empty vector and 8,239 for the SLNCR1-expressing vector in hormone-deprived A375 melanoma cells (**Table S2**)
Genes (95): ABCC10 ADGRL1 AP4M1 ASAP2 ASPHD1 ASTN2 ATP5F1A BLOC1S4 BTBD9 C1GALT1C1 CAMK2N1 CCNB1IP1 CCNL2 CEP89 CHCHD6 COASY COPS6 CORO2B CRMP1 CSNK1G1 DHH DHRS4 DOCK9 EDIL3 EFHC1 EIF4E3 FARP1 FGF14 FHIT FRMPD4 GDAP1 GLP1R GPRC5B GRAMD1A HAUS1 HECTD2 HPDL HSD17B1 INPP5A IQSEC3 KCTD13 KDM3A KPNA4 LAMTOR5 LHFPL4 LMBR1L LMNB1 MAB21L3 MAPRE2 MCF2L MCM7 MCTS1 MRPL20 MTUS1 MUTYH MYL11 NAGLU NKIRAS1 NKX6-2 NOVA2 NR5A2 OPCML PATJ PCLAF PCOLCE2 PDE8A PDGFRL PI15 PLXNA4 PPFIBP2 PRKCH RBCK1 RNASEH2B RPL15 RTEL1 S100A11 SEPTIN1 SEZ6L2 SFXN1 SLC6A5 SLC7A1 SLC7A9 SLITRK1 STMN3 SYT13 TAF6 TBC1D10B TBC1D20 THRB TIAM2 TRIM68 TTC5 UBXN2B VSTM2A ZNF684

Column: NIHMS1530019-supplement-2.xlsx-SLNCR_DEG_correlations-target_gene
Caption: siRNA control, upregulating 131 genes and downregulating 91 genes (p < 0.01; Figure 1A; **Table S1**)
Genes (215): ACVR2B ADAM11 AKAP12 ALCAM AMOTL2 ANKRD52 ANXA1 APOE AR ARHGAP19 ARNT ASF1B ASNS ATP6V1A B2M BIRC3 BIRC7 C18orf54 C1QTNF4 CASP1 CCDC71L CCDC85B CCL2 CCNC CCND1 CD2AP CD36 CDC42EP1 CDCA5 CDK19 CDKN1A CEBPD CEMIP2 CENPQ CENPU CERKL CHRNA6 CIT CKMT1B CLDN15 COL15A1 CRABP2 CREB1 CRYL1 CSF1 CT55 CTNNA2 CXCL1 CXCL2 CXCL3 CXCL5 DAP DBN1 DCHS1 DESI2 DIAPH3 DLX1 DPYSL3 DRAM1 DUSP2 DYRK3 EGF EGR1 ELF4 ELOVL5 EPHA2 EPHA3 ESR1 EXO1 FABP3 FAM107B FAM161A FAM20B FERMT2 FGFR4 FGFRL1 FN1 FSCN1 FSTL1 FSTL5 GADD45A GALNT6 GDF15 GNPNAT1 GPR158 GYG2 GZMM HAS2 HLF HMGCL HMMR IGFBP3 IGFBP5 IL24 IL6 ISG20 ITGA3 ITGA4 ITGA5 ITGB1 ITLN2 JDP2 JUN KCNAB2 KCNN4 KIF14 KIF15 KIF6 KLHDC8B KRT18 KRT86 LGR4 LIMS2 LRP12 LRRC20 LRRC4B MAP4K3 MCAM MDK MEGF9 MELK METRNL MICAL2 MICB MOCS2 MOSPD2 MPZL3 MRGPRX4 MT2A MYB MYOF NAA50 NACAD NEDD1 NFATC1 NFKBIA NGFR NIBAN1 NMRK1 NPDC1 NPTXR NT5E NTS NXN OPTN PABPC4 PAFAH2 PAPSS2 PAQR8 PEG10 PHLDA3 PIGA PKP3 PLA1A PLEK PLEKHA2 PMM1 PNLIPRP3 PPARG PPP2R2B PRELP PROS1 PRR5 PSAT1 PSG9 PTCHD4 PTK7 PTPRF RAB31 RAB33A RARG RBPMS2 RCN1 RGS2 RUNX1 SACK1H SCARF2 SCML4 SESN1 SFRP1 SH3PXD2B SHC2 SHF SIVA1 SLAMF7 SLC30A1 SLC36A1 SMIM15 SPP1 SSU72 STAT3 STC1 STING1 TAPBP TBC1D5 TENT5A TGDS TGOLN2 THBD THNSL1 TMC4 TMEM255A TMEM45A TMEM59 TNFRSF12A TNFRSF21 TOR1B UBE3D VAMP8 VGF VSTM2B WWC2 ZBTB42 ZNF322 ZYX
